Gene lists read by software from the paper's tables and supplementary files (Rummagene). Names were converted to human gene symbols, whatever the organism studied; row order is not kept.

Genes (82): ACTB, ADI1, AFM, AGT, APEH, ARC, ATRN, BCHE, BTD, C1QB, C1QC, C1R, C1RL, C1S, C2, C4A, C4B, C4BPA, C4BPB, C5, C8A, C8B, C8G, C9, CA1, CALML3, CD14, CFHR2, CFP, CLEC3B, CNDP1, CPB2, CPN1, CPN2, CST3, DMPK, F12, F2, F9, FARP2, FCN3, FETUB, GC, GPLD1, GPX3, GREB1L, GSN, HABP2, HGFAC, HPGD, HRG, IGFALS, IGFBP3, INPP5F, ITIH1, ITIH4, JCHAIN, KCTD18, KLKB1, KRT10, KRT77, LIN52, MMAA, MYL12A, NUP210L, PAFAH1B3, PIK3C2B, PIK3CA, PIK3CG, PLG, PPRC1, PTAR1, PTGDS, QNG1, RBP4, SDR16C5, SERPINA10, SERPINA6, SERPINA7, SERPINF2, THBS1, VTN
Column: 41416_2018_Article_162.nxml--Gene_name
Caption: passed the p(corr) cut-off of ± 0.80 and were thus considered significantly different (Table **1**)  S-plot proteins obtained from OPLS–DA regression analysis (p(corr) ± 0.80), of all stage I–II OPSCCs versus controlsMYL12ACST3APITD1DMPKHPGDSDR16C5CFHR2IGHV3R16-9PIK3CGCCDC144BFARP2GREB1LC8ACLEC3BRBP4THBS1SERPINA7AGTKCTD18PTAR1F2APL1KLKB1PIK3CAAFMNUP210LF9HRGBTDVTNMMAASERPINA6APHITIH4SERPINF2CA1SERPINA10PAFAH1B3C4BPBAPDGCRM2LIN52JCHAINC9PTGDSPLGC1RLGPLD1C4BC5INPP5FC1SCNDP1C4ASD3ARCAPMAPECFPGPX3C8BCPN2SPCK1HGFACC1RFCN3SAA2–SAA4C2ITIH1CPN1APFC8GC1QCPRCKRT10F12C4BPAKRT77PRS1BCHECALML3SELENPPIK3C2BCD14FETUBIGFALSATRNACTBCPB2IGFBP3GSNC1QBHABP2C9orf64

Paper: PMC6048110
